Paper: PMC12534380
Gene lists read by software from the paper's tables and supplementary files (Rummagene). Names were converted to human gene symbols, whatever the organism studied; row order is not kept.

Column: 41598_2025_20316_MOESM1_ESM.docx-9-Gene
Genes (18): CDHR4, MON1A, RNF123, MST1R, TCTA, APEH, GNAT1, IP6K1, NICN1, H3C2, TRAIP, SEMA3F, MST1, GPX1, RBM5, RBM6, CAMKV, BSN
